Paper: PMC4154999
Gene lists read by software from the paper's tables and supplementary files (Rummagene). Names were converted to human gene symbols, whatever the organism studied; row order is not kept.

Column: v1.xml-Table_2-Unnamed_0
Genes (10): ANGPT2 CD300A CD99 CLEC2B GBP1 HADH NPTX2 PHKA2 PLXND1 STC2
